Paper: PMC11915593
Source: Rummagene, which extracts columns of genes from supplementary tables. Genes are given as human symbols even where the study used another organism, and not in the table's order.

Column: KJM2-34-34.nxml-Table_3-Associated_Gene
Genes (7): ACTA2, CCND2, MAPK6, MMP9, PKD1, TAB1, TGFB3
